Paper: PMC11831560
Gene lists read by software from the paper's tables and supplementary files (Rummagene). Names were converted to human gene symbols, whatever the organism studied; row order is not kept.

Column: ml4c00579_si_001.pdf-7-Unnamed_0
Genes (19): CSK CHEK1 CHEK2 DDR2 MAPK7 CLK2 BTK DYRK3 EIF2AK3 PTK6 MAPK15 BRSK1 MAPK1 BRSK2 DAPK1 MAPK3 DYRK2 CAMK1 DYRK1A

Column: ml4c00579_si_001.pdf-8-Unnamed_0
Genes (30): HIPK3 MAP2K1 JAK3 MAP2K2 MAPK8 MINK1 GCK MELK MAP3K9 MAPK9 MAPK10 MAP4K3 INSR HIPK2 MARK3 MARK4 MAP2K6 IRAK4 MAP3K1 MAPKAPK3 STK11 MAPKAPK2 MAP3K11 MARK2 MAP4K5 MARK1 HIPK1 IRAK1 ERBB4 INSRR

Column: ml4c00579_si_001.pdf-9-MNK1
Genes (22): PAK6 PIM2 NUAK1 PAK4 STK26 PLK1 PKN2 PKD1 RPS6KA5 PIM3 PHKA2 MKNK2 PAK5 PIM1 PDGFRA NEK6 STK24 STK3 PAK2 OSR1 MAPKAPK5 PDK1

Column: ml4c00579_si_001.pdf-10-Unnamed_0
Genes (23): RPS6KA3 RPS6KA1 TTK TEK STK33 YES1 SIK2 TSSK1B SGK1 TTBK2 TESK1 SYK TBK1 SRPK1 ZAP70 RPS6KB1 SIK3 WNK1 TLK1 ULK2 TGFBR1 TTBK1 ULK1

Column: ml4c00579_si_001.pdf-11-Unnamed_0
Genes (6): NUAK1 MARK1 NUAK2 MARK2 MARK3 MARK4
